Paper: PMC13713549
Gene lists read by software from the paper's tables and supplementary files (Rummagene). Names were converted to human gene symbols, whatever the organism studied; row order is not kept.

Column: 41388_2026_3972_MOESM9_ESM.docx-0-Gene
Genes (19): BHLHE40 BHLHE41 BMAL1 CASP7 CLOCK CRY1 CRY2 CUL4B GADD45A KLF4 NANOG OCLN PER1 PER2 PER3 POU5F1 SETDB1 SOX2 TJP2

Column: 41388_2026_3972_MOESM10_ESM.docx-0-Gene
Genes (10): BHLHE40 BHLHE41 CASP7 CRY1 CRY2 GADD45A GAPDH OCLN PER3 TJP2
